Paper: PMC4595144
Gene lists read by software from the paper's tables and supplementary files (Rummagene). Names were converted to human gene symbols, whatever the organism studied; row order is not kept.

Column: pone.0139352.s004.docx-0-Gene
Caption: we created a list of 69 genes with a previously described association with IA (**S1 Table**)  List of known intracranial aneurysm genes from previous genetic studies, with differential expression results for each corresponding probe.(DOCX)  Click here for additional data file
Genes (64): TMEM184C, SUFU, RIOK3, CALHM1, PCGF6, LAMA3, CYP17A1, SLC68A1, PDCD11, SLC35D4, NOLC1, RP1, CABLES1, PSD, CNNM2, CDKN2A, CUEDC2, PRMT9, INA, AS3MT, ANKRD29, TNC, NEURL1, COL3A1, PITX3, SH3PXD2A, CALHM2, TRIM8, VEZT, ELOVL3, COL5A2, ATP5MK, ACTR1A, STARD13, PDS5B, WBP1L, CTAGE1, RBBP8, GBF1, ARHGAP10, SFXN2, NPC1, BCL2, TIMP4, KL, CALHM3, CDKN2B, COL1A2, NT5C2, DSTN, BANF2, NFKB2, CXCL12, MTAP, FGD6, FBXL15, ARL3, NDUFA12, SOX17, EDNRA, BFSP1, NR2C1, TAF5, RRBP1
